Paper: PMC8452540 (part 2 of 4)
Source: Rummagene, which extracts columns of genes from supplementary tables. Genes are given as human symbols even where the study used another organism, and not in the table's order.

Column: mmc2.xlsx-Table_S3-Unnamed_15
Genes (2261): NEFM LBH HPN LTF CEACAM19 PHLDB2 BMP5 CFAP43 HS6ST3 NPHS1 KLKB1 DIRAS2 ASPDH SLC9A9 GNGT1 NRXN1 PACRG GAD1 SP100 SLC5A7 GOLM1 PPARG NTF4 SOX3 FGF5 HS3ST5 GLP1R GHR PAPLN FAM181B SEZ6L TMEM82 RIMBP3 SPAG16 HIVEP3 SLITRK5 GAL3ST1 CXCL1 USP13 TAS2R4 SPIB SPSB1 MATN2 RAB33A TIMP1 FBN2 SPANXB1 WNK2 BNC1 RYR2 GDF3 LAMP3 IRAG2 SLC23A1 LCN15 VASN CAMSAP3 RBKS ABCC6 TENT5C FAIM2 ADAMTS18 RXRG NPNT NRAP FOXL1 PTPRN SOWAHA PEG10 LHX2 QRICH2 CERCAM TFF2 SLC6A13 ORM1 SLC7A3 CPEB4 GSTA1 VWA3A GPRIN3 MDGA2 GLT1D1 GLP2R KLF4 STAP2 DNER HMGCLL1 RELB GOLT1A WNT4 MRGPRX3 SNTB1 RASAL1 HOXB5 PLA2G12B FAM3B APOBEC2 NAT2 CPA2 GRID1 ACAN PIEZO1 SERPINF1 UBTD1 NALF1 TMPRSS4 OR10G7 SYT16 CYP27A1 ADRA2A DNM3 PCDHGB1 FBP1 PLG IRX5 ALK CHGA COL23A1 UPK3A PLA2R1 RAB12 POU5F1B COL7A1 C16orf96 TNC ANXA8 MYL9 NTN1 ARID3C SST MMP28 HYAL1 PXDNL PTPRH COL4A3 MORN5 IRX2 BCL6B FHL1 SERPINB13 EN1 SLC29A4 DCN RPRM ACSL1 TTYH1 PIGB PPP4R4 CFAP77 CDH17 RAPGEF5 LAMC2 DNAJB13 SPRR2B CPPED1 PCDHB7 PLXNA2 ASTN1 PLAAT5 PCSK1 TF EOMES PLK5 GRIN1 MYBPC1 MSMB RXFP2 TNFRSF18 MYBPHL IRX1 AXL ST3GAL6 PROCR BCHE ELAPOR1 GSTA2 SORD EMX1 CHRFAM7A CYP11A1 JUNB WFIKKN1 MYBPC3 AVPR1A ARHGAP6 CCKBR RFLNA PREX2 TGFB1I1 FGG SPARC LHFPL6 CCBE1 MS4A8 GNRH2 NR1I2 ABCC12 SLC5A9 NKD2 PTGFRN TTLL2 TRPV6 LHX1 MAPK15 TCF24 SLC26A9 CYP2D7 AFAP1L2 TRIM71 WWC3 OSR1 NCCRP1 RIMS1 TMPRSS13 TMEM255A AGMAT DPYSL3 EGLN3 KLHL14 CCDC146 ZNF704 GCNT3 ZNF135 TLR5 INMT IKZF2 RRM2 PARD3B CHRDL1 SYNPO CDH4 ALDH1A3 ACOX2 GUCY2C SCHIP1 DUSP2 FAM162B PPFIBP2 EYA4 PFKP WASF3 DEPTOR PTPRT ISLR ABCC8 CRLF1 PPP1R14C CRABP2 ARHGAP23 MFAP4 ACOXL HBEGF KCNN2 BACH2 PLA2G2A PROZ MASP1 SEMA4A ESAM SPEF1 SELENOP TRIM45 GNB4 URAD CATIP SLC26A3 IL17B AKAP5 ALKAL1 SLC17A4 CFAP70 PECAM1 GABRQ CGB8 ZNF385C BCL11B COX6B2 KCTD16 CALHM5 DRC7 DNASE2B SIX1 DCBLD1 C8orf88 EHD2 CARNS1 CRYL1 CLEC14A FGFR3 CFAP299 SERPINA1 SGK1 SLITRK1 TYW1B ALDH3A1 NMNAT2 PRSS35 PLPPR1 KCNE4 ST8SIA1 KCNH2 DNAH7 TSPAN7 NKX2-2 KLHL29 SLC2A1 ENPP7 AKAP12 SEMA3E KLHDC8A SEZ6 ARX ITGB8 SLC44A3 RTN1 DOCK3 CPNE4 SERPINA11 CLCN4 SOX10 VEGFC ANKDD1B SULT1E1 CFAP57 NXPH4 HABP4 FRAT1 GALNT6 TTC34 ITPRID2 PCDHA10 A2M CYP2W1 STXBP6 LGSN RAB3C ALDH1L1 SUSD4 ANGPTL3 CA11 KEL LRRC2 ADAMTS16 GATA5 SLC34A2 BTBD17 SCARA3 NME9 PKP3 CAPN2 CDH26 LRP2BP PALLD GPC5 NDST4 AQP4 MYO3B KISS1 GADD45G ZNF253 PLEKHA6 PTPRD PAPSS2 TMEM154 CEACAM5 DRP2 MAOB SMTNL2 ZMYND10 MEOX1 DTHD1 PLBD1 DRC5 APOC3 VGLL1 CSRNP1 NKD1 TRPC6 TNFAIP8 GPR83 GSDMD RAB29 ATOH8 MNX1 STC1 DNAJC15 SLAMF7 PGR HCRT HSFX1 ADCY5 LRFN2 ZNF382 RAB3B ZFPM1 TAMALIN GPBAR1 PIK3CG CADPS2 LSAMP PLP2 GALNT5 PGF MANSC1 RGS16 PCDH9 S100A11 SRRM3 CRYM CLMP FOXO6 CLIC3 RSPO1 NPAS1 KLHDC7A LPCAT2 CST2 KCP PCDHGB4 MPZ RFX6 CXCL14 C1QL2 MAFF RGS10 CDCP1 GREB1 LGR5 SNAI2 ALG1 ALKAL2 KCND2 GRM3 SEMA3D TANC2 FAM20A FIBIN CEACAM7 VWA5B2 ACADL ZG16 DNAJC6 BST1 ITGA8 LRRN4 SOCS3 COL21A1 SHISA4 NLRC5 FOXA3 OTOGL COL16A1 KLHL3 CD302 N4BP2L1 GAD2 TEX11 SLCO1C1 F5 LAMA3 RBMS3 TMEM229B POPDC3 GPR158 PLAT NHSL2 MYOM3 RDH12 PIGZ RASGRP1 CD93 MYH8 MDFIC GLUD2 AGXT CDKN2B GPRC5A PMFBP1 DNAAF1 TMEM163 LACC1 AGBL3 NMI GRHL3 C22orf42 CCSER1 CITED2 CHRM3 TGFBI CPA1 ELAVL3 OLFM1 SLC2A12 MACC1 TTLL6 ANKS4B YBX2 KCTD8 ZNF385D B3GAT1 SLC51B CMTM8 RPH3AL CHDH CPA3 CSMD2 ADGRD1 DDIT4L HSPB7 DNAI1 PRODH GRID2 PNPO C6orf118 ADAMTS20 FMO2 SIGLEC10 AREG CSF1R BMP4 DUSP9 HGFAC RND3 MYEOV ACVRL1 SYNPO2 FRMD4B JUN RBPJL CDC42EP5 HGD EPHA5 CFAP300 PLEKHN1 CNPY1 GRM8 RSPH4A C6 DCST2 MT2A TUBB3 PRKG2 TMC5 RIPK3 ART3 LRRN2 A1CF ANGPT2 SRRM4 CABP4 MYL3 KCNG1 MYL7 TCEAL7 EMILIN2 ZNF385B STAR CELA3A ITGB4 FBXO15 CXCL12 FOXA2 SLC7A14 GRIN2B TUNAR PRIMA1 GPAT2 RSPH1 MALT1 GJB6 COL19A1 OLFML1 NFIX PDE4DIP TNFSF15 ERMP1 OTOP3 CPEB2 TEK GJA1 KCNIP1 NT5E KANK4 FOXJ1 NEUROG3 TIPE3 THSD7B CDKN2A PIK3C2G EMP1 SLCO2B1 PCDH7 IPCEF1 SCN1B DUOXA2 CDHR5 MED12L CD226 MEGF10 TMPRSS11E DIO3 DPP10 ADCY1 TEKT2 ARSI ARHGEF38 SOAT2 ARHGAP28 ASB9 C3orf80 THBS1 FGF11 KCNK10 TMEM235 NR1H4 PAH ADRB3 MMRN1 ATP10B SERPINA5 PTPRE ANG ADAMTS19 CYP4X1 RERG NRXN2 RDH5 IFIH1 UNC45B ELMO1 CREB5 PIK3IP1 PLA2G1B SCIN ONECUT2 TMEM196 ARID5B STX19 THPO RNF152 NGEF HNF1B TRPC4 MR1 TMTC1 NPR3 FHAD1 BDKRB2 CGA RTL5 GAP43 PCDHGA2 HTR1F TRPV1 LOXL2 PRF1 CA10 GALNT18 GPIHBP1 CDH22 NEFL THBS4 FLNC SIK1 NFE2L3 SLIT2 PRDX1 MISP COL5A1 PITPNC1 ALDH1A2 PRTG MEP1A SH3PXD2A GRB14 GNG11 PRKCB IL6R DIPK2A GNG12 OLFM3 ZDHHC11 STAMBPL1 CLCNKA PROC CDX2 CHST13 FOXG1 KCNK3 ARSL TECRL PRAC2 CXCR4 ADAMTSL1 SOX11 PRSS33 DUSP5 SIX2 PHLDA2 CEBPA EPHX2 COL28A1 PHYHIP MAOA ZFHX4 SPTSSB SMPD3 CREB3L3 NPY SLC22A31 ZFP36 SEC24D UBE2QL1 HOXA4 SULT1B1 CALHM3 BAIAP3 CCDC9B DCHS2 KRT81 CLDN5 VEGFA SLC8A1 NHERF4 CAMK4 ASIC4 HAND2 CFAP100 AGTR1 TMEM169 CHCHD10 CASR ADGRA1 CNR1 NOX4 TMEM31 NQO2 FAM81B HEY1 CFAP91 PCOLCE ACY3 MAB21L4 SLC8A2 KRT24 LYPD6B PCYT2 GBP2 CFAP69 SPAG8 SLC25A41 MUC15 PADI2 MMP11 CNTNAP2 NMU ORM2 PCDHGA10 ASPH ARL13A ERRFI1 DKK1 GPR4 UGT3A1 INHBA RTN4RL1 MFSD2A CLMN CHCHD2 SEMA7A GPNMB MAF SLC17A9 CYSLTR2 CREG2 MEIS2 PAX9 CRMP1 SCN11A SNTG2 NEUROD1 KLF10 SELENOM GJB2 TUBB4A ST8SIA4 GALNT4 CHRDL2 TYRP1 ADGRG7 KRT7 BCAS1 AGAP2 PRUNE2 S100A4 CFH CCNA1 CRTAC1 CAT TNFAIP3 MUTYH ALPK2 CFI CLDN1 WNT5A BDNF CCN1 GSTM2 PLAAT3 GPR50 MX2 CCKAR TGM3 QSOX1 GABRA2 PNMA3 CHRD TAFA4 MOK ZNF503 COL3A1 EFHC2 EVA1A GPC4 RGN PKHD1 EPS8L1 WNT8B ST8SIA6 COXFA4L2 ADAMTS3 PAQR5 NEDD9 CACNA1A MGARP EVPL EBI3 LTBP2 FERMT1 NTSR1 DHCR24 HOXB4 AMY2B SAMD5 NHLRC1 COL1A1 MIA2 GREM1 WDFY4 AQP10 MEST CD7 KRT16 PDE1C CNGA1 CD274 OTULINL ARPP21 SPHKAP PLS3 HSD17B11 PRDM6 MLPH CLDN19 EPSTI1 NPC1L1 CADM1 VCAN FGFR4 CPNE7 CALB1 CDH18 PCDHB5 JARID2 KCNIP4 KIAA1549L CYP2J2 DUOX1 CCDC190 IGFL4 POU3F1 R3HDML PRND ETFB IER5L CACNG6 LURAP1L PROX1 NACC2 GIPC3 MXRA5 GAA LOX VXN TINAGL1 KCNH3 ODAM TMEM145 VIL1 VSIR EPHA6 GDPD2 RNF43 ME3 BNC2 HOGA1 ISX KRT3 MYC FFAR1 LPAR3 PKD2L1 HLA-DRB1 SBSPON RHOJ PKDCC DDX60 DSC1 HEG1 BHLHE22 RDH10 TMEM64 NLRP1 LMO7 BEND4 PLPP4 ERP27 PDLIM7 BRINP1 XKRX JPH4 TAS2R5 TMPRSS2 PCP4L1 ANGPTL1 APOC1 HFE OR10G8 TSPO GPR87 MAP2 PPFIA4 HMX1 LPAR5 CSGALNACT1 ZIC2 TM4SF4 SH3TC1 PTGES F2 PLD1 DNAI7 PTH2R OR6T1 ANXA4 GALM MAN1A1 FAM135B IZUMO4 CSDC2 ST18 MYOCD PCSK1N LZTS3 CFAP47 ARHGAP20 CUX2 TUBB6 PCED1B SLC4A10 EHHADH GFOD1 MOXD1 COL27A1 GIPC2 FSTL3 ADORA1 ITIH2 ZNF568 PTPRN2 NCAN VLDLR JPH1 STAT4 MAMDC2 PNCK SPTLC3 RBP4 PRICKLE1 ROS1 PLEKHG1 TPPP2 SLCO5A1 AHSG LYG1 PRAP1 EPHA2 MET VWF ABLIM1 IFI44L FBN3 ADAMTSL2 NHS PDK4 GOPC C2orf72 PPM1J DYDC2 NTRK3 HS6ST2 GADD45B ONECUT3 ACTN2 P2RY2 MYPN SI FGF18 SLC9B2 ANKRD7 WNT6 PCDHAC2 WNT2 DSEL ALB NIBAN1 IFIT3 FAM13C PIGBOS1 HABP2 TBL1Y CAPSL PPIL6 SLC30A2 SLC22A8 SMPDL3A ASS1 SNCG DRICH1 BMP7 LCTL MARCO BMP6 SPRR2E GPR119 RASSF6 LEPROTL1 ANXA8L1 CRYBB1 CCDC198 RGL1 GALR2 CRACR2B KCNJ13 RAB6C POU3F2 GPC3 AGR2 UGT2B7 SOST PZP GATA4 PRSS12 POPDC1 C6orf15 NR3C2 CSMD3 SLIT3 SGMS2 SSTR5 ZFPM2 PADI1 LMO3 MTTP CAMK2A DOCK4 VWA5A MICAL2 RNASE4 IL1R1 CD164L2 HAS1 ALPK3 MAP7D3 TMEM40 CADPS TNFRSF21 ARHGAP18 CCDC178 OVGP1 ANXA1 CPLX2 A4GNT LTBP4 IL36G COL13A1 ADGB PDE11A SMOC1 NR5A2 MAP3K6 ACTL10 MEIS3 BOK BLOC1S1 FRK MFAP5 GFPT2 ATP6V0D2 LINGO2 TCAF2 SQOR LHX9 UGT2B10 KRT80 APCDD1 RIMS4 SCUBE3 ROR2 SFTPD FAM151A HRH2 SERPINI2 CLVS1 ELFN1 ATP10A ANGEL1 DACH2 TIGD3 APOA2 ST3GAL1 TAFA3 ALDH1A1 GALR1 CCN4 HOXB3 ARAP2 INSR NAALADL2 RBFOX1 VCAM1 LEFTY1 ASGR2 GC RGS8 SLC35F1 APLP1 BCL9L SP8 FGA ABCC4 TMEM213 UBXN10 ATOSA MAGI1 ESM1 SUCNR1 STUM MCF2L2 CPXM2 SMAD7 RNASE1 CDK15 GGT1 FTCD LDLRAD2 OTC HAPLN2 PELI2 ZNF860 LRRTM4 IP6K3 LRATD1 UST C5orf63 HLA-DOB IQCJ-SCHIP1 CD300A CD9 UGT2B11 TGFB1 FCGR2B BRINP3 SMIM24 SLC6A19 CNTFR TG PRSS23 EYA2 ANXA10 CCDC80 FREM1 CHN2 TMEM151B HSPB1 NEURL3 HOXB2 NUMBL HNF4G ITIH5 KIRREL2 GMPR ZDHHC11B SGCD PLPPR4 HNF1A SPTB LIN28A ISLR2 PSD2 CTNNA2 OPCML PRRT4 IGFBP5 SGK2 ATP13A4 DGKB FAM131B FRRS1 COL1A2 IGSF22 NRP2 NR0B2 MLN TTLL9 GPHA2 CFB AMHR2 MXRA8 GALNT16 CRIPTO MYO3A SLC1A6 SCN3B VIPR2 SCG5 LRRC26 DDX60L FOXE1 DUOXA1 NPAP1 MGAT4C FER1L6 GABRG3 TTR PWWP3B SPRR2F HYDIN MCOLN3 GRIP2 IL33 SHISA2 APLNR ILDR2 TMEM79 EPHB6 GP2 UNC5CL NKX6-2 MYL4 SCGN NPY5R PIK3AP1 KCNS3 DPPA2 HMGCS2 KCNH6 ESPN MGP KCNJ16 MAP3K5 EDN3 PENK ACTL6B DRC1 SLC25A45 PLA2G7 TGFB3 KLRG2 HKDC1 ADORA2A IFNL4 DAPL1 PTGFR ADCYAP1 PCDHGB2 PLEC MCHR1 SLC39A5 NKX6-1 KIF12 GLI2 FLT1 MYH6 NEURL1 MLKL HPX ABCG2 TM4SF1 FOXP2 NR6A1 GIPR MATK MRTFB SLC38A11 SEMA3F TMEM74B GSTM5 CXCL17 SALL4 DISP3 VWA3B EHF SCML4 ZEB2 BDKRB1 GHRL UGT2B28 TP63 HEYL NRG2 IGSF21 MAMLD1 METTL24 DKK2 PTHLH PTPRG TOR4A CPLX1 SVOPL KCND3 EGF CYTL1 HS3ST4 SCTR KY CRB2 F10 MPV17L LGR6 KRT222 TMEM132E PRODH2 LEF1 ANO1 TCN1 PDX1 HBD FGF8 SORCS1 HAAO UCN3 S100A14 MMP23B GJA4 TRAF5 DLL4 CFAP61 MUC4 CLDN4 SLC18A1 TCEA3 SMYD1 HPDL HPCAL4 LRRTM1 ITGA3 MCTS2 TMEM72 RAB7B SEMA5B CNGA3 ADAMTS9 P2RX2 C7 TMEM130 PCDH8 LPAR4 FER1L5 AKAP7 TNFRSF12A TMEM161B MT1E SDK1 LAMA2 SAMD13 ID1 HOXA5 CCDC88B CNTNAP5 S100A2 CCDC110 GABRE CGB7 GALNT15 NFE2 FGF12 CFAP276 SLC4A4 NWD2 ADHFE1 HMOX1 CHST7 TNFRSF25 PHGDH APPL2 DDC SKIL CAMK2B NLGN3 KLHL35 ENTPD3 ZFP36L2 PPP1R14A PLD5 DRD2 SLC16A7 CNTN1 JAM2 PHLDA3 PCDH10 TOX3 NELL1 ZNF671 S100A6 NFKBIZ EGR1 FTL LGALS12 PDLIM1 MIXL1 RALYL WNT11 CDH9 GADL1 FRMPD1 EEF1A2 TMTC2 NKX2-8 SMIM13 SLC43A1 ZNF619 PPP1R17 AOC3 PSAPL1 CHAC2 CEACAM6 XG SLC9A2 ANKRD22 GLI3 ARMH1 FYB2 C1QTNF4 INSM1 KLF15 LYPD6 AQP7 FRMD5 BEND6 KCNMB2 SLC16A12 PODXL PPP2R2C CYP1B1 NXPH2 ATF7IP2 WNT10A PPEF1 EMP3 SNCAIP FOXO4 ADGRA2 OXER1 PTPN5 FAM149A GCG PRPH2 SKAP1 ZNF365 TMPRSS6 CELA3B GREB1L TRMT9B ATP12A S100B SIDT1 BIK PLEKHF1 GLB1L3 B3GNT6 CD96 PLEKHD1 HEPACAM2 CPNE2 CACNG4 TLR10 FBLN7 TNFRSF1A SPINK5 FAP RARG CST5 TESK2 RORB CLDN18 LUZP2 DZIP1L TRIM4 ALOX15 CPAMD8 PLXND1 KLC3 ILDR1 PLAU GAS1 ZKSCAN7 DACT1 TCF21 RASL12 CDK5R2 SSC5D EPCIP DTNA MSLN SMLR1 ST8SIA3 JAML FOXN4 SAMD9 ADAM33 SLC39A8 CDH6 RGS6 CDH10 FIGN DPP6 PLVAP IGSF10 SYBU ERLN LRAT REG4 IFI27 MMP14 RAMP3 TFAP2C MSTN CASP10 SLC28A2 NIPAL2 IFITM1 PTPRQ SACK1F LCK EPAS1 PPP1R1A PKIB VAT1L FMN1 DGKK STX11 ANXA13 IGFBP2 VRTN CPED1 DMRT2 GABRR1 GPR155 FABP3 B3GALT5 ROPN1L ANKRD29 BTG1 CHST3 GSTM3 THSD7A CD34 KRT17 GOLGA7B PRICKLE2 UTF1 LRRC74A TMEM178A TACC2 PDE3A MOG OPTN DECR1 AMBP DHRS3 PTCH2 HOXB7 SCN4A MYO15B USH2A BTN1A1 NRG1 GALNT17 S100A3 PTK2B CYP26B1 LIMK2 FXYD5 CYP2C8 DCX GLIPR1 CELF3 PRLR DNAJC22 FGF14 PDE3B QPCT SERTM2 LEFTY2 POU4F1 EYA1 TRPS1 AK4 SLC19A3 ADRB1 PGCKA1 SORBS1 ELAVL2 CCL15 OSBPL10 DIO1 NCR3LG1 SLC15A4 LDHD SPAG6 DLGAP2 SLC17A8 AIM2 COL4A4 ANKRD18B CAPN9 RNF157 PCOLCE2 IER3 GRIA4 VWDE ADAMTS2 PLSCR4 NETO1 DCC LGI2 ALX1 NKX3-1 SKOR2 TAGLN EDNRA ZNF439 SERTAD4 TBX5 IL18 LYZ CARD6 SCNN1A TNFRSF9 FAM163A ZNF804A MITF RUNX1 FEV MAP3K15 IL36RN AKR1D1 PLN STRA6 ASPHD1 SERPINF2 RSPO2 SLC9A4 LCP1 CALCR ITPRID1 SLC7A5 PTGER3 IL17RE ADAMTS15 ENPP2 SORL1 MSC CACNA1G NTS RTL9 HNF4A GLT8D2 ZNF717 ZNF493 PRSS1 AZU1 PCDHGC3 POPDC2 FSD1L PRKCE ZSCAN10 HHEX GJB1 NCOR2 VEPH1 KIF19 CHRNA2 OAS1 ITPKA CDA SOWAHD CFAP107 DHRS9 GALNT7 CCDC68 SERPINB1 DYNC1I1 LRRC17 OR10G4 STAC BARX2 KCNAB1 ZNF300 TMOD1 BCO1 F2RL1 COL25A1 SDK2 LRIG3 PDLIM3 XKR4 TMPRSS5 ADAM12 CCDC60 LRRC4 SHF EGFLAM MGAM CRABP1 GLIPR2 HDHD3 CXorf65 CLIC2 CHST9 SNAI1 VWCE BEX1 UGT2A3 C1orf54 TRABD2A BCL3 CAVIN1 POF1B SCN3A NECTIN4 RASA4B NR2F1 ZNF93 APBA1 UGT2B15 ARMC3 TFCP2L1 C12orf75 RSPH14 SLC1A1 UNC13D BBOX1 CHRNA7 CFAP45 SERPINB6 TRABD2B ENOX1 FAM50B PRPH FRY FGD3 PDPN SFRP5 RAMP1 TRIM50 PPP1R1C BST2 CFAP65 NRXN3 VENTX MCC GCGR HAVCR1 AMER3 GBP3 NUP62CL BOC HLA-DQB1 LHFPL3 KANK1 NEURL1B TIAM2 B3GALT1 MTARC1 BLK IGLON5 WDR72 DEFB1 FRMD4A PLCH1 STK32A MYH7 GPER1 ODAPH APOA4 CMPK2 C5 LRRC9 CGB5 SFN C7orf57 C2CD2 SPTBN2 GRK1 UPK3B RSAD2 IYD TFPI PRR4 CATSPER3 BNIPL HNMT DNAH12 FOSB C8orf34 ECI2 DENND2C GLYCTK CFAP95 SP6 TM6SF2 LIF TSSK3 DNAH6 UPK1A CPN1 P2RY1 SORCS3 STAT1 HOXB9 TRIM62 NUTM2F CYP2B6 SLC44A4 EPN3 EGR2 CAMK2N1 OR13A1 MUC5B S1PR5 FYCO1 MMP10 EVA1C CD44 CCL2 CCDC154 CEBPB STEAP1 KIF5A PCDHA13 ADGRG5 IHH HSPA2 NDST3 SLC10A4 MBOAT1 IRF8 AMIGO2 FGF13 ITGA2B SEMA3A GNG3 SFTA2 NUAK2 IFI6 QNG1 CORO6 L1TD1 PLEKHB1 RHOBTB3 TENT5A NR0B1 CCRL2 NGF EXOC3L4 PRR29 AADACL4 TMEM278 IFITM2 RBFOX3 DCDC1 KLF8 GBP4 TSPYL5 CDC42EP4 EFCAB12 ZNF37A TH TBX18 ETV4 TMEM26 BLNK OXR1 HHIP CBLN1 GASK1B PCDHB2 LHFPL4 THSD4 STXBP5L GATM LRRC10 CIMIP2B PLIN5 APELA LYPD3 C1QL4 RUNX1T1 SORBS2 FGB COMP TPBG CMKLR2 GPRC5B CAV2 MRC2 FRMPD3 TBXAS1 AFP PITX1 LAMA1 CDON EXPH5 BHLHE40 DES RAP1GAP2 RTL1 PAQR9 USH1C RPS4Y1 CAV1 MMP13 REEP6 MMRN2 CHRM1 STC2 APOA1 SHANK1 DSC3 UGDH KIRREL1 CAMKV CLVS2 TNNT1 PCSK9 IL2RG SCD5 GPR132 CRIP2 CCDC125 LY6H OIT3 F7 FOXF1 CPM SPOCK1 SULF1 RBM47 JAG1 WNT7B SEC14L5 C2CD4B MYL11 TRIM73 SLC6A15 CCDC170 MAFA GRIK2 GSTM1 PCDH19 SPATA17 CLDN16 TLR2 ARSJ TFF1 PLA2G4A UNC13C SUSD3 INS GABRA3 SOX8 MT1F NYAP1 MMP16 WNT2B CXXC4 ACACB CNTNAP1 SSTR2 CITED1 VIT TMEM151A MTMR11 FBLN2 ABCA6 FST ARHGEF15 PDGFA VSTM2L SLC38A3 ZDHHC22 ZNF688 ZNF404 NKAIN3 RHOH NRARP EPS8L3 AKR1B10 ATP10D PLCXD3 SYTL1 OCLN CA8 POU2AF3 ABHD12B SCEL TAC3 RD3 KLRK1 PLXNC1 PTF1A GRIK1 EPHA3 C1orf116 SERPINA10 CCDC17 FCGRT MMP2 OLFML2A WNT10B TNFSF10 NOTCH1 TERT NPFFR2 SH3RF2 TNFSF13B PAK6 IL11 SRPX2 PCDH18 LINGO1 HHLA2 DLK1 PPP2R2B RNF128 HSD11B2 ZNF469 SLC30A8 IFNE ZNF528 PRR16 ONECUT1 MYH14 PMEL TMEM132D COL6A3 NDRG1 DRC11 RAB30 DCDC2 DUSP10 ACBD7 RASSF10 ABCD2 RFX2 SGSM1 RASL11A CA4 RBM46 MKRN3 PRR15L FABP1 CDHR3 SULT1C2 SLC22A3 COPZ2 PDZRN3 KCNA5 GRM4 SPOCK3 RYR1 JAKMIP2 SP5 CSF3R PLAC1 PLCL2 CYP26A1 PGA5 WT1 TRIM6 RIMKLA GRM1 SGPP2 MYO16 TRIM67 FOXC1 PRRG3 CAMK1G GABRA1 SEMA4G PARP10 KCNJ2 AKR1B15 PDGFC PRRT2 VTN PCDHGA9 SLC38A4 IL18R1 EREG TSPAN18 DIPK2B PMEPA1 APOB UPK1B ANKRD35 RUBCNL LYPD2 CTXND1 FIGNL2 PRDM16 PDZRN4 EGR3 KAZALD1 FZD5 CCND1 SERPINE3 CNTNAP4 ANPEP TMIE GLTPD2 PDZK1 ELN BATF2 LIPC LRRC31 RIPK4 FMN2 NDFIP1 SPHK1 RPP25 OXGR1 CMTM5 SAMD11 ADGRL3 ELK3 GCNT4 TMT1B TSHZ1 PALMD APOE CCDC40 IQSEC2 SOX9 PCDH11X SPATA4 SCGB1A1 DOC2B DOK5 SORCS2 MYZAP UBQLNL EFNA5 NTNG1 COLGALT2 LGALS2 MMP1 CFTR SLC6A4 TFPI2 CLDN2 STYK1 AGT CFAP221 ALDH3B2 RS1 CD22 SERPINA4 GPR142 KCNK17 REN RAB27B CLIC6 LBX2 SSTR1 LGALS14 RHOU CASP4 RHBDL3 PRCD DLL1 SERPINA6 TMEM63A CAPN3 TAFA5 RAB17 NFIB ROR1 ALPK1 TMPRSS3 GPX2 ARL4C PYGM FAM167A ANKRD33 MAP1B RADX ITGAV SFRP2 EPYC PAX2 ZFP42 DUOX2 SLIT1 CEMIP2 CNTN5 PDLIM2 JAK3 NELL2 HSD17B2 GREP1 TACR1 COL8A2 CLU ATP1A2 SRY OLFML2B NFIA CSPP1 KCNK16 RGS4 C3orf70 HCAR2 ENTPD8 VWA2 NTM POMC DNAH1 WNT16 GEM ERVH48-1 COL5A2 ABCG1 PGBD5 RIPOR3 TMEFF2 UPK2 PLCL1 CDH7

Column: mmc2.xlsx-Table_S3-Unnamed_18
Genes (238): RASD2 SLC28A2 ENKUR STEAP2 CA5A CHRNB4 ITLN2 TBC1D26 SERTM1 QNG1 BARX2 TMEM86B ANK2 FTCD CYS1 AHSG CLXN IL1RAP AVPR1A PRSS3 MALL ANKRD22 ABCC3 POU3F1 TCERG1L AQP3 ADCY2 LCN2 KCNK2 CFAP74 GHRH USH1C ARMC3 CRTAC1 GLRA2 PRDM8 CIMAP1B GFI1 PLA2G3 HRH2 TMEM45B PPP1R1A KCND2 DAW1 APOA4 OVGP1 SLC15A4 ANGPT4 BIK EMP1 HPSE SPAG8 MYRIP GALNT9 CFAP47 IL17REL CFAP45 PRSS35 MYBPC1 TCF24 UGT3A1 SLC19A3 UROC1 DNAH9 ACOXL DRC1 CCDC170 ACRV1 CSF1R VIT COL9A2 JPH1 ZNF135 NME9 CFAP90 ZNF860 RNF112 RAMP3 DCX CPM RAB37 MADCAM1 GSTA1 TNNT2 MESP1 CFAP144 RET FGA SRRM4 KCNJ5 DNAH2 RFX6 FAM81B CFAP43 EFHC2 NGEF NHERF4 ZMYND10 STYK1 ALB MAK AGT FHAD1 FCGR2A CFAP100 LAMA1 SLIT1 KCNN3 WNT8B ACTN3 VSTM5 ZBBX RNF157 KLRF2 ABHD15 HIVEP3 ADAMTSL2 TNR ATP2B3 AOC3 RYR1 DYNLT5 DEFB1 C7orf57 SLC15A3 ZNF382 OPCML CFAP96 CYP1A1 DKK2 ASS1 DEFA4 MAT1A ALOX15 AKR1B15 WDR38 LRRC43 PHEX SHISA8 TRPM8 HMOX1 USH1G CGA ASCL1 TFCP2L1 APOC1 C6orf118 XKR4 TEKT1 ATP2A3 MFAP4 SERPINA6 CIMAP3 GSDMB LRG1 ITIH3 AMBP GSTA2 F10 CFAP52 CATIP GALNT17 DNAH12 PLG ESM1 NOS3 PPP1R42 HHEX MLPH AKR1B10 CAPN14 SPMIP6 NPY5R PLXDC1 CPA1 NR5A2 VGLL2 MLC1 CSGALNACT1 AKR1C2 FST ARID3C ANPEP ODAD2 DNAI1 CHRDL2 NEK10 LTB GRIP2 AKR1C1 SYK HS3ST6 NTRK3 SERPINF2 H1-2 TRIM9 LRRC71 HCAR1 CABP7 DAPP1 TTLL9 PNMA3 CDHR3 ODAD1 CFAP61 SFRP5 CSMD2 CRYM STAR HLA-DRB1 DGKK AOX1 EMX1 CCNA1 CLDN5 SPAG6 GALNT5 DPEP1 TMEM74B EMILIN2 SCN3A NPY XKR7 CX3CL1 CAPN6 CPA2 PTPN5 NDFIP1 TMPRSS9 SCN4A CIMIP2B BPIFB1 ZNF474 ANKS4B VWA3A CFAP107 TRH ZMAT4
